Paper: PMC11709246
Gene lists read by software from the paper's tables and supplementary files (Rummagene). Names were converted to human gene symbols, whatever the organism studied; row order is not kept.

Column: ppat.1012815.s001.xlsx-Sheet1-Gene_ID
Genes (297): ASPNAT, MAP3K2, SFXN4, BLOC1S6, TBC1D2B, NF1, NDUFB7, DDHD2, CSNK1D, SELP, GNGT1, MAP1LC3A, ZFHX3, SELPLG, PRSS48, NAMPT, GORAB, B3GAT2, PCDHB8, NFATC1, DNAJC3, SLC17A7, KLF15, KIF3C, MECR, CWC25, ARF6, PDIA2, KANSL2, USP24, LRRC15, CHURC1, FAM174B, CIMIP7, FANCC, DNAJB5, ADAM7, INSYN1, TCF23, PALLD, CATSPER2, SPPL3, RBM11, SFTPC, CCDC146, ZZZ3, CEBPA, GPX3, ZBTB18, WDR7, LUZP2, DNAJA3, ING3, EMC9, PRKRA, CCDC28A, S100G, SCIN, CNKSR2, SEL1L2, TMEM116, OR8G1, CREB3L1, ERICH1, HNF1B, NGF, ZSCAN9, CLXN, CREBZF, RADX, NLRP5, MRPL4, FBXO45, SYNGR2, ITPRID1, PIK3IP1, P4HB, CDH20, NR1I3, PFAS, CYP8B1, OR7C2, KLK6, TLE1, OR10G9, OR10Q1, HLA-DPB1, CALD1, HOXC9, GPR150, CARMIL3, ZEB1, CEBPB, SYNE2, TLN2, CYP1A1, TOX, PLEKHA7, PGLYRP4, SMPDL3B, PANX3, CFC1, PRRG4, ZNF117, KRT83, DCAF4L2, FAM174A, TSEN54, CCR10, KIF1C, ZNF778, ZMYND19, TPGS1, IL5RA, SERPINE1, SLC39A12, OR2T3, UQCC1, FAM47E, CLEC2A, NBAS, NDUFS4, SPICE1, SIRAL1, BHMT, ERI1, EIF3K, RGS9, SOCS7, FEV, RRAGA, KRT79, IFT27, TTC28, FLRT2, MPC1L, RBMS3, C19orf44, PPAN, PRAP1, CBS, FAM193B, ZGPAT, DNAJB8, TMEM86B, METTL24, NOD1, MROH2B, HTR1E, SCNM1, FEM1C, PLD1, FTO, ATP13A5, PLEKHA2, NFIA, RIPK2, AP2A1, KYAT1, MTG2, SLC25A21, MPHOSPH6, GRK6, FNBP1, SLK, ELAC1, RBFOX3, GTSE1, RLN3, YBX3, DNAH12, CPSF2, SLC35D1, CSNK1G1, VASN, GTF2F1, TSPAN33, GPRC5D, GADD45B, RHOXF1, PAN3, LSM7, FAM131C, VAV2, RGS7BP, CABP7, PEX16, ARHGAP27, SGSM3, MOAP1, TRAFD1, ZW10, FRYL, SATB2, FBXL6, NUDCD1, SMIM21, KLK9, EEF1AKMT3, LYLDT1, PLA2G4C, MASP2, TALDO1, CACNA2D2, TLCD3A, COMP, ZNF395, GPATCH4, RPP25, MED14, COL4A5, POLR3C, SLC9A8, RCBTB1, OR1N2, ODAPH, WDR62, MID1IP1, LYVE1, PUF60, CD36, ZNF704, GLYCTK, ESS2, CFAP77, SSX5, PHOX2A, UBQLN3, GPR37L1, SLC6A20, BTN3A3, MRPS9, OR10P1, KLRK1, ZNF221, DLL4, TRAPPC11, CUEDC2, GDF7, REX1BD, DEFB124, ABCD2, TIGD6, CACNB1, ADD2, OSER1, KDM5C, WDR59, TOMM70, KLF13, PLAU, THOC6, LRRC28, ZDHHC16, TRMT61A, CDC42BPG, C1orf105, SSX4, GKN1, CYTH4, PGM5, EYA2, OBSL1, AHRR, GDPD4, ARPC4-TTLL3, ACTRT3, ZNF728, GALNT14, TTC19, NMB, ST8SIA5, AZU1, NPTX2, ORC1, UQCC5, RMI2, BRIP1, PIGL, CAMKK1, OXT, AMZ1, SLC10A3, EEFSEC, KCNJ11, ASB5, ITLN2, MUC20, SYNRG, CBLL1, VANGL1, XPOT, PABPC1L, KRT23, INO80E, SPSB4, MRPS12
